Paper: PMC12331715
Gene lists read by software from the paper's tables and supplementary files (Rummagene). Names were converted to human gene symbols, whatever the organism studied; row order is not kept.

Column: fimmu-16-1637626.nxml-Table_2-Target_gene
Genes (10): HDAC5, NSD1, KDM5B, SIRT2, HDAC11, KDM1A, HDAC6, KDM3A, PRMT5, HDAC2
